Source: Rummagene, which extracts columns of genes from supplementary tables. Genes are given as human symbols even where the study used another organism, and not in the table's order.

Genes (93): PSMA7, UAP1, DNAJB1, GALT, SGTA, HSPA6, AK6, RAB1B, PRDX5, IFITM3, CLN3, DERL2, SNAPC2, NCK1, AP4B1, IL7R, SMAP2, HAMP, NELL2, GPR137B, CD59, SSBP2, CPT1B, KCNAB2, MPLKIP, MEAK7, ABCF3, GSTP1, CPNE7, TDP2, CCL4, ZFAND2A, CDKN2A, PFDN2, TOB1, SLC1A5, IL2RB, USP54, TYSND1, MRPL22, DEDD2, MGAT2, NDFIP2, HSP90AB1, LAMTOR1, LY6E, DNAJA1, WDR3, HSPH1, ANAPC11, CSN1S1, HIGD1A, ADA, CCL5, COL6A3, MYO1F, HSPD1, S100P, NEU1, PCOLCE, TRAPPC1, SGK1, RABEP2, CNIH4, CBX3, TM4SF1, ARPC5, CCND2, HTRA2, NUP85, CNOT7, NOL7, MESP1, PPP1CA, HSPA8, TPGS1, MRPL18, NDUFA13, AATF, METRNL, CXCL13, UQCC3, UBN1, NELFA, CSN3, HSP90AA1, MAD2L2, IL10RA, ACP5, PSMB9, SIT1, DPY30, ELL2
Column: 262_2024_3699_MOESM1_ESM.docx-0-Gene_symbol

Genes (80): FOXC1, ESR1, SOX11, ZNF716, TLX3, VAX1, ZNF804B, PDX1, ASCL1, NR2E1, VSX2, BCL11A, FOXL2, INSM1, NR1H4, FEZF1, BARHL2, LIN28B, HELT, FOXE1, BMAL2, MYOG, HOXD13, ZFP57, GBX2, IRX1, ALX1, ISX, RFX6, SP8, PAX7, SOX14, ZFP42, EN1, MYOD1, FOXQ1, SOX2, SPIB, ZIC1, ZIC4, PRDM13, HMGA2, GSC2, ZBED2, RFX4, CDX2, HOXD12, NANOGNB, LHX2, DLX2, POU4F1, DMRTA2, ETV3L, CBX2, HOXA11, FOXA2, IRX6, DLX6, ZNF280A, POU6F2, DMRT1, LTF, FOSL1, MYT1, SOX8, HOXD11, BNC1, ESX1, OLIG3, LHX8, PHOX2B, ELF5, FOXG1, RAX, BARX1, MSGN1, SOX10, PAX6, ZIC5, LHX5
Column: 262_2024_3699_MOESM1_ESM.docx-1-Gene_symbol

Paper: PMC11076447
